Paper: PMC3186754
Source: Rummagene, which extracts columns of genes from supplementary tables. Genes are given as human symbols even where the study used another organism, and not in the table's order.

Column: 1479-5876-9-157-S1.XLS-Sheet1-Unnamed_0
Caption: profiles of EC9706 and EC9706-P4 were then analyzed by microarrays. Between these cell lines, **1**  Additional file 1The gene expression profiles of EC9706 and EC9706-P4 were analyzed by microarrays. Between these cell lines, 124 genes were differentially expressed, including 71 upregulated genes and 53 downregulated genes in EC9706-P4 relative to EC9706 (cutoff, fold ≥ 2.0)  Click here for file
Genes (101): RGS2, NR4A3, TP53INP2, SERPINE1, CLEC2B, PHLDA1, AHNAK, CFB, MFAP5, DHCR7, ADM, ARMC7, TFF2, TGM2, CRYAB, HMGCR, FOXF2, HMGCS1, CD44, CCN1, MARCKSL1, DUSP1, NSDHL, SAT1, NGFR, CLDN1, SERPINI1, SLC20A1, CYBA, FGFBP1, EREG, AXL, APOB, UBD, MSMO1, ASB9, INSIG1, CDKN1A, TXNIP, DKK1, HSD17B3, FMNL2, PIM1, ADAMTS1, FHL5, GMPR, PITPNC1, ITGB4, TFPI2, PEG10, IER3, IL1B, SPHK1, TENT5B, PSCA, ADIRF, GPR37, DTX4, ACAT2, SCD, FST, IGFBP1, A2M, TM7SF2, CPT1A, P2RY6, ADAM12, LPIN1, LOXL2, ANGPTL4, GPRC5A, SPTB, CGA, HSD17B7, CCL2, FDFT1, SORCS2, KRT17, MEGF9, TFPI, NKX3-1, LCN2, DUSP6, KRT15, ANTXR2, TERF2, MET, ARL4D, NPM3, ZIC2, IPO7, CCDC68, IDI1, RAB5C, ITGA2, MAGED2, HAO2, TSPAN8, TIMP3, AKAP12, ANKRD2
